Paper: PMC6911306
Source: Rummagene, which extracts columns of genes from supplementary tables. Genes are given as human symbols even where the study used another organism, and not in the table's order.

Column: medscimonit-25-9262.nxml--Name
Caption: by the maximal clique centrality (MCC) method were selected using the cytoHubba Cytoscape plugin (**Table 1**)  The top 20 genes in the network ranked by maximal clique centrality (MCC)CXCL1CAMPHPMMP8PTX3ORM1LYZLTFPGLYRP1OLFM4TCN1CRISP3QPCTSLPIARG1RETNLCN2CHI3L1BPIORM2
Genes (20): ARG1, BPI, CAMP, CHI3L1, CRISP3, CXCL1, HP, LCN2, LTF, LYZ, MMP8, OLFM4, ORM1, ORM2, PGLYRP1, PTX3, QPCT, RETN, SLPI, TCN1
